Gene lists read by software from the paper's tables and supplementary files (Rummagene). Names were converted to human gene symbols, whatever the organism studied; row order is not kept.

Genes (1806): CKAP5 SFPQ MMP1 ATRN CDS2 MCM7 MDN1 INO80D SEC62 RETREG3 TTC33 TP53INP2 HIPK1 SNRPF AMIGO2 MGST2 PRPSAP1 COXFA4 EYA3 TRAF2 DUSP5 FTL EIF1B LGALS3 KIDINS220 PDLIM4 ELOB MAX CKB TCF7L1 TRIM11 BBC3 LIMCH1 SLC1A4 PRPF39 CLIC1 SIM1 TGFBI IFT70A ZNF816 UMPS MED30 SLC12A2 CSK CHD8 DDX20 JCAD EIF4G1 NINJ1 ATOX1 LSM7 IFNAR2 EXOC4 GBP2 TRIOBP NFE2L2 RALBP1 PYGB KAT6A BCL2L12 KIF2A ZNF706 CREBL2 A4GALT VTA1 CD55 UBN1 BCOR SLC30A1 AKR1B1 AP1G1 VCAM1 GTF2E1 GIGYF2 NIT1 ABCD3 PNKD TFG YARS1 SEPHS2 APPBP2 CCPG1 BICC1 PNRC1 ZNF592 CD9 RNF144B JAGN1 PPARGC1A TNFRSF21 H3C4 SAT1 HMGN2 OTUD5 DYNC1H1 POLR2J CLMP SEMA3F RHOU TAGLN2 UBR5 ZFP36L1 GON4L AKR1C1 SLC7A2 KARS1 NME4 UBB RASD1 CALD1 MARS2 CEP250 ACTB SNX18 ZNF140 SLC60A2 ACTR2 UBL5 DSE TSC22D4 IRS2 PFN1 ASXL2 RPL31 KCND3 MRPS11 FCER1G TYK2 ARFGEF2 OSMR PPM1A SETD2 ZNF397 DNAJC1 GATAD2B ETV6 SLC30A4 SAMD9 DKK1 ARL2BP HIPK3 KRT18 APOL6 LAMB3 VPS28 RHOC PAFAH1B2 NSD3 MGMT C14orf119 NUP155 VCPIP1 THBS1 SLC38A2 CAV1 MEF2C ECD HSPA1A GTPBP2 PIKFYVE SEC16A LTB CHCHD10 ENAH MAPK1IP1L PDE6D KIF5B PTGS2 MLF2 USP47 CAPZA1 IRS1 SSH2 IDH3A ZNF507 PHB2 STRN3 RCAN1 H1-0 NR4A3 CBX6 NET1 REPIN1 C1orf122 CHMP4B PPP2R5E TRMT61A ATF4 MARCHF6 NUP50 SS18L2 VASN MRPL16 RPL9 ZNF207 DNAJC13 REST SPSB1 DUSP11 CCL2 SIL1 CCDC12 PYGL PKD1 NINJ2 IPO7 CPLANE1 ATG14 MINDY2 CDV3 CCL11 DUSP6 PXDC1 TMEM171 OS9 CTSL SLC19A2 R3HCC1L IRF1 NR3C1 MRPL44 SERBP1 H3-3B KTN1 SOX12 AFG2A PLPP1 IPO8 NIPBL KIAA1586 MIEF1 CORO1C APOE PSMC1 GDF11 CCDC28A PHF1 PTPN21 RFTN2 COX7C RELB GOLGA4 IRF2BPL MZT2A RARG ZZEF1 TBC1D10A HIC1 PXDN CHMP3 PRR15 RAB1A UXS1 CIPC BRI3 IFNGR2 PPP1R18 RUSC1 LFNG PPP3CC TSHZ1 PPIP5K2 RAB9A CNST AKAP11 COPA TIFA CLCN3 GCN1 PHC2 PTRH2 PLXNA4 CMTR2 SLF2 ZNF844 RBAK ENKD1 SACS DOK1 SCML1 ZNRF1 IL6R DYNC2I1 TUBB4B TPBG ORM1 SCRN1 CPM PCDH18 NENF PSME1 S100A11 PUM1 CIB1 SMAD5 RPL10 USF3 ALKBH4 CAND1 HMGN3 MGAT4B MRPL28 DEPTOR SEC61B AASS ATMIN GTF3C1 KHDC4 PDLIM1 FADS1 SERPINF1 ATRX TNIP3 RAB3GAP2 ROCK1 BOD1 ATP2B1 RFC1 LYRM4 AMFR FKBP1A RAD54L2 CFAP68 SEPTIN11 SERINC5 ZNF775 SMC3 PLOD1 TMSB10 PPARA NCOA2 TIMP1 ELOC TSEN34 RBSN UBR3 ZSWIM7 ARHGAP5 PFDN6 CYB5R3 FNDC4 EEF2 DDA1 IRAK2 HIGD2A GPR157 WFDC2 PTPN14 CD99L2 VCAN MYO18A ABHD2 KIF22 S100A16 TXN TLE3 ZDBF2 ZNF555 DUSP8 COPS9 COG2 LAMB1 GPX4 DDIT4L PRICKLE2 PLAGL2 TNFRSF4 AMPD3 MICALL2 DYNLL2 ZMPSTE24 KIAA1958 RGS16 SHPRH ZNF318 APOOL NOP10 SPTAN1 HIBADH EPB41L5 PAX8 ZHX3 CBFA2T2 C19orf53 JAG1 ELN ELK4 SUPT16H BMPR2 RMND5A ANAPC15 SYNC ADAMTS1 KLHL18 LITAF CRIPT SFXN1 KITLG CXCL2 COLGALT1 NXF1 ZFYVE26 ITPR1 SOX9 SMARCA2 AARS1 ZNF544 APBB3 B3GAT3 HTT FUOM ZNF629 MAP1A TUBB2A ORM2 XRCC5 DCTN1 APBA3 PDP2 TLK1 RHOH PLK2 SIAH2 AJUBA NUAK2 NFATC3 C9orf40 GSTM2 LENG8 IFIT2 MOSPD3 SKP1 ZBTB34 RFX2 LNPEP RELA CD83 HIF1A AKT1S1 TSPAN14 SIK2 CDK7 MAP1LC3B GDNF SERPINB2 TNFRSF1A TMTC3 PJA2 WASF1 POLH TAF9 TSLP TAP1 SIGIRR BCR DNAJB5 STARD13 RRP1B WDR82 CCDC47 F2R SCN1B FAHD2A EMP3 WTAP COL5A1 ADAMTS15 KLF10 SYNPO2 TGFB1 ATXN7 PURA RPS21 PPP1CB RCCD1 RESF1 FAAP20 DUSP22 RTL8A PIM3 RBM12B PDGFA SDC4 PABPN1 TEP1 DCUN1D3 ZNF106 TRIP12 BTG1 WASHC4 DSTYK SP1 NUMA1 PLEKHF2 SPCS1 C11orf68 MAST3 PRKCD TXNDC17 FOXC1 DAZAP2 SUCO TSPO PDP1 NCKAP5L ZBTB18 SMARCAD1 CBR3 NSL1 UNC50 LRBA ARL4D FCHO1 CTSC FAM43A WHR1 CCNL1 NUCKS1 JRK SGMS1 OCEL1 CDH6 BLTP3A STS MIGA1 CLDND2 TNFSF14 MEF2D ELAPOR2 LETM1 PTGES RPL7A SFT2D1 DHCR24 TNFAIP1 CCNI ARHGAP35 BID PROSER2 SLC30A5 CSF2 TAF7 ANO6 NSMAF TRAF1 STARD3NL H1-10 MTMR12 CCNT1 PRKAR2A POFUT1 RFLNB METTL15 FADS2 TMEM165 GPC4 MKRN1 KIF13B NEDD8 CHP1 ADPRS FBRSL1 IFFO2 UBXN11 ZNF282 SQLE MTIF2 IRGQ FAM110B LRRC8D HIF1AN PCF11 TEAD1 NFE2L1 CNOT6L SOCS1 NRP2 GEM GLS KANK2 SET NMI PTPN11 RNF44 MAP4K4 LMO7 CHD2 EARS2 CDKN1C LOXL4 CAVIN3 TMEM208 NRCAM ATP9A PPP1R14C RRS1 MVB12A MSX1 EHD1 SLC75A1 FAM117B ANP32E NDUFS3 SIVA1 HINT1 GAPDH HSPG2 CD82 RAB11B TAMM41 STX4 AP3D1 CSDE1 RPL32 S100A10 INSR CPEB4 OPA1 SOCS7 BIRC3 URB1 TNFAIP8 NDUFS8 AKR1D1 STK40 HERC1 PEX26 CHST2 DMXL1 CIRBP INVS APOBEC3C DCXR TP53BP2 ATP5F1D PRKDC PTMS TASOR CMBL PIK3R1 VPS51 EFCAB14 RUSC2 TLNRD1 COX6B1 NNMT DNAJB4 RHOB YBX1 HERC2 UBE2A WAPL RPL41 KAT2A YPEL5 TICRR BLTP2 TRIM33 TLN1 IL1RN WBP2 APOL3 JMJD1C ID3 RPS15 TNRC6B ANKFY1 RAP2B P4HB CLU RYK SMG9 RUNX1T1 BAX S100A3 SKI MAFF HSPB1 TANK RSPH3 PLAGL1 PHC3 H2AC6 PLAUR RND3 ARF1 GNG5 NBN TMSB4X KCTD11 FYTTD1 RBM42 TJAP1 PLPP3 RBM14 SNRNP70 AR COQ10B YJU2 FHL1 DDX6 ICMT VAT1 RC3H2 SYDE2 PEG10 GADD45G CDKN2B RSF1 TRIM47 VEGFA ZC3H4 RHEB ZNF148 PEX39 DCTN5 SLBP GAPVD1 DHX57 YPEL3 CBX4 NKX3-1 POLD3 PPIG KATNA1 BLTP1 USPL1 DHX8 SYNM PDS5B GALNT5 BPGM EREG SDCBP CEP120 CSNK1E PPP2R5B MRNIP BRPF1 SNRPA RBM27 NTRK2 AOC3 PPP4R1 VPS54 IARS1 AQP3 VPS13C TRMT112 INPP5A PDE4B SDCBP2 REL SNRPA1 NUAK1 TCOF1 ZNF197 HYCC2 NFIX ZNF697 ZNF568 HES4 ANG SNX33 SH3RF1 FABP4 ALDH1L2 TAPBP GPAM RBP1 ACAN NACC2 MYCBP2 OXT PSTPIP2 OSER1 HAGH SLC35A2 TLN2 MTMR4 HBEGF HNMT CNTF C1QTNF1 TMEM169 KIF13A ZFP90 WDR81 KDM2A NUPR1 TOGARAM1 PLEKHJ1 CAMSAP1 LRRC58 CCDC124 ZCCHC14 POP4 DEGS1 CCNF PCYT1A PIK3C2B ZC3H13 RGS12 WSB1 SBSN RIPK2 NPDC1 ECH1 MARF1 PHIP CSNK1G3 RRBP1 MSC FBN1 GBP3 CDA USP32 PSMG3 MED13 TP53INP1 CAMSAP2 IFITM3 RASSF1 SFRP1 ZNF275 USP12 LAMB2 TBCD ITGB8 LRCH4 GTF2A2 MED10 EAF1 ATM MDH2 PPARD PDZD8 MGST3 MEGF8 KIAA0408 UNC119B FAM110A SPOP LMBRD2 BZW1 NOG HNRNPC IGF2R KDM3A LRP6 COL11A1 ZBTB10 PPP1R15A ETS1 ZZZ3 ZFP36 VAMP3 KCTD13 ARID4B DNAJC5 RNF152 FAM168A BRPF3 ZNF71 UGCG NOL8 CNTRL BAZ2A TMEM245 RSBN1L ZMYM4 NBEAL1 MIS18BP1 BROX DDI2 HSPA2 ASCC3 INHBB OAZ1 PCYOX1 RBMXL1 NMB MTMR10 ZBTB7B H2AJ H4C11 TTC3 PPP1R14B POLR1B TNFSF9 RIPOR1 COG7 RAD52 UBE3C PPP6R3 GPR107 FBXO45 TET1 SETD7 KRT23 EIF1 CLEC11A JUND THRA RETREG2 MET ZRANB1 ANKRD12 ZMAT3 CCNDBP1 PARD6B RASA2 MOAP1 CHD9 TPR DSEL ATP10D SOD2 RAB7A TBC1D1 RGCC RTL8C MRPL54 GRAMD1A FGD4 WDR47 KCTD20 DFFA CASP3 TOB1 NUDT2 TLR7 RBP4 LNX2 RIN2 ANKRD50 FAM217B CPD IFNGR1 CKS1B TRAF3IP2 PPP2CB TNIP1 ZNF557 SMOX PSMD1 B4GALT1 VIRMA EDF1 RHOBTB2 MORF4L1 MOB3C MGAT5 STRN GCFC2 SYNE1 CALM3 ICAM1 DBI RPL18 PPP4R3B PRR13 TWIST2 ZBTB40 CLTA RANBP6 EIF2AK4 UBE2E1 CENPW CHD3 VCL TSC1 TOMM34 VPS37C NMT1 RBM43 MICAL2 DDX23 TENM3 LRP1 ARFRP1 PIGK CCDC69 FBXO31 PEMT BTN2A2 USP43 GTF2B TNFAIP6 AGPS PTCH1 MT2A TRIM21 DYRK2 DPM3 PCGF5 RAB20 ZNF395 SIRPA RCL1 FAM219A RPL18A LAMTOR4 SMAD7 MMGT1 PHLDA2 KRT75 UPP1 RNPS1 BCAR3 MANBAL APP RNF181 SLC26A2 ZBTB35 TNS2 H2BC21 DNAJC19 ZFAND2A CDK5RAP2 MRPL14 ARF4 ADAMTS4 NSD1 PPP3CA GAN RNF150 SNX19 GORAB RSBN1 CMTM3 GLA MARCKSL1 CANX CLCA2 JUNB SLC25A20 TSFM ERN1 SOD1 RPS26 MAPK10 EFNA1 C5orf15 BCL6 IER3 GLRX ZNF436 LAMTOR5 ASB6 SMAD6 TBCA RPS7 VMP1 SPTBN1 COX7B EIF5B MTREX IL1A ACACA GLUL TRIM8 DTX1 RPS19 CKMT1B TMPO CBX5 RND1 ETS2 TFPI2 NMD3 ARL2 PLEKHO2 AGO1 SRSF7 ZBTB25 EMC10 GADD45B SOX4 DACT1 MICB EIF2AK2 ZFYVE9 HIVEP1 EXTL3 TNF DECR1 CCNK F8A1 ZYG11B BAZ1B ZCCHC2 SLC35E1 E2F4 RPL28 MCF2L2 RPS12 FAM234B CFL1 ZFP14 KIF1C NSMCE4A FAM53B BACH1 UBP1 PHLDA1 ITPRIP ACADVL SF3A2 TOP2B PTPN2 TRIM56 IFIT3 EIF4EBP2 MRPL41 TNKS2 H2BC12 DDR2 KANSL1 METTL3 HSD11B1 SOCS4 CPNE3 PUM2 CUL3 IL15RA RNF19B NDST1 SOCS3 NQO1 HLA-B ATP2A2 KDM4A TNFAIP3 SON HCST RFX7 CXCL1 HSP90AA1 ASCC2 FAXDC2 BTG2 DIRAS3 RNF20 BOD1L1 ANAPC11 MYC NOD2 SAMHD1 HECTD1 EGFL6 ADAMTS12 PARD3B ACKR3 DAD1 PLXNA2 PGF UBR2 POLR1A ILF3 DNAJB14 GOLGA3 PLEKHM3 SIRT6 HADHA MYPOP ADGRA2 ZCCHC24 SLC25A22 MAP1LC3A PLA2G2A KLF5 SH3BGRL3 KIF3B NPEPPS MAEA ATP5MJ MSANTD4 HSPA1B LSM11 TRAPPC4 HACD3 SNRK NABP1 ZNF813 TP53RK APOO ZBTB4 RO60 NFKBIE ZC3H12C TRIM44 SQSTM1 GFPT2 HSPA5 COA3 CCNL2 KAT6B NAGK TNFRSF1B FHIP2A RPLP2 PIP4K2B AHNAK2 LACTB ZDHHC18 PFKFB2 CELF1 PSMG2 GLG1 NRDC CREBRF ZNF628 SLC9A8 BTBD8 FILIP1L FRS2 CHD7 RPS28 MPZ GDF6 AFDN LIN54 SF3B4 ZNF510 UTRN SLC12A7 CDKN1B PDRG1 EPHA4 SPTY2D1 DNAL4 EDEM3 ESM1 MAP3K1 RPS27A PTAR1 H3C10 B2M MED6 LASP1 RBPMS DUSP16 SIX5 DUSP14 MAP3K8 FBXL20 CCL5 NAB2 PDS5A IER2 SRSF11 IQCE SLC35G1 SNAPC1 KLHL11 BAG4 RAB3GAP1 GBP1 RNF168 SRSF3 NR2C2 NDUFA10 HK1 DAAM1 H2BC5 TRIP11 GTF3A MYH10 FOXC2 ZNF217 ACTN4 SLC1A3 DIPK2A ILRUN SERINC2 NEK9 PCMTD1 OTUD7B NAT9 MRPS24 RNF111 MTF1 SLC2A1 SGPL1 OLA1 RANBP2 NR2F2 PLK3 GOLGA8A CAPNS1 S100A4 BHLHE41 AFG2B MED23 SP3 ANK3 DUSP23 BANF1 RPL7L1 HES1 METRNL SF3B5 DCTN4 ANKRD10 TUT1 GNS COPS7A TUBB6 TGIF2 SCAF4 CSNK2A2 GOLGB1 CLEC2D ZNF780A CUTA BRD10 GUK1 MTA2 FIGN SLC4A2 FAM76A PIM1 NEU1 DCUN1D4 ZNF503 CEP104 SCAND1 IGSF10 SERPINB8 KLHDC10 ARL8A RASSF5 UBE2E2 NFKBIB BAG5 ZNF562 SPATC1L BMPR1A PUS10 JMY IFT25 UGP2 VANGL1 MPHOSPH8 STAT5B EEF1AKMT3 ZNF626 THOC2 PRPF3 NEDD9 NANOS1 NFKBIZ MLXIP RNF24 TBC1D16 ZKSCAN1 BTBD7 QRICH1 VAMP1 IST1 VTI1B S100A6 ZNF281 JUN NOCT RNF38 POLA1 ANTXR2 UBA52 BICRAL CACNA2D1 ZNF621 KPNA5 JADE2 TMEM209 CMTM7 LARP6 ZFX TUBA1C SPATA2 SLC6A12 ZNF770 ITPA HNRNPDL STEAP1 B4GALT5 ZBTB44 CYP51A1 LRPPRC PHF20 DNAJC16 FNIP1 TTBK2 PPP1R15B FARSB OAT AMER1 NR1D2 POFUT4 PTGIR PRKCH ELP5 USP37 MTHFD1 TECPR2 RHOG HECW2 DSP CCDC80 NBAS AP2S1 TBL1XR1 TMEM80 MAD2L1BP ZFYVE27 LIPG SRP14 PLXND1 AGL PBRM1 IFRD1 TRPS1 LTN1 CRYAB MAP2K3 LARS1 EXOC7 XBP1 IL1B ELOVL7 COX4I1 GABARAPL2 MEX3B YIPF3 LEMD3 E2F7 C22orf23 EIF3K CD52 CPNE1 CX3CL1 CLOCK APOL2 NOP14 CHCHD2 SLC12A4 BCL9 USP9X SDHC PDIA6 OTUD1 NIN UBN2 NUB1 PTBP1 PRKAB2 NAB1 DNAJA1 NFATC1 EIF3A INTS1 SHROOM3 PDCD6 PER2 CAPRIN1 AKAP13 SERAC1 USP34 NDUFB7 CYLD DNAJC3 FYCO1 CSRNP1 MDM2 FBXW11 PSMD2 TXNIP DDB1 TRA2B TSC22D2 CLTC CDC25B MIER3 PPP1R3B RAB30 AHR SEC63 POLR1H FRMD8 HEATR1 ZNF746 CCL7 SNRPB SHB VPS13D SOD3 NEO1 PTGFR RBM22 ERGIC2 ROBO1 LAMA2 RRAD NFKBID ARAP1 ZNF580 BPTF HDAC5 MARCKS DYNLRB1 POLR2L TICAM1 HEATR5B INPP5B IDH3G MKLN1 ZBTB41 C8A GCH1 USP22 UGGT1 PMAIP1 PRUNE2 SSR1 BRCA2 SRP72 DDX1 DCAF5 EPRS1 MYH14 HAS3 ITPR2 KDM6B INKA2 ZNF670 ADTRP CASP8AP2 MIEN1 ICOSLG KDM5A FOXN3 ZBTB45 DNAJA2 SIAH1 TTC39C OTUB2 DAXX AKAP9 TFAP4 MIA3 MIB1 TBC1D9B HNRNPA2B1 COMMD4 ZNF398 BSDC1 MAVS PDE4D TIMM13 PRRC2B TRIP10 NICOL1 UCHL1 ZFPM1 ILF2 GZF1 MYH9 CLK1 ERCC4 UAP1 NIPAL3 MACF1 ANXA6 UNG PTPRF PTGDS TWIST1 ESPL1 PCBD1 RXRA LSM1 ATP5MC1 MSH3 IL33 SBNO1 VEGFB LYPD3 IPMK KLHL8 ANGPTL4 COPE AEBP1 TET2 ATF7IP DUSP2 AGPAT3 TMEM60 ACACB IREB2 SPON2 XPO7 PRDM1 PLCG1 RPP25L FEM1C PHACTR2 ATP6V1F TSG101 SMCHD1 TNFRSF10B PKP4 GSK3A CRTC3 MIDN DCAF10 PARD3 SCAMP3 ZFP91 FLNB ARHGEF12 SBF1 CKAP2 MPV17 ZNF699 ACAP1 MTDH EHMT2 ACOT2 UBL7 IRF2 RPRD2 HMGCL YRDC OPA3 TGFBRAP1 ERMP1 PTPN1 WDR45B SMIM12 PEDS1 UFD1 MIER1 S100P LAMA5 ADM2 ARHGAP20 FRYL ZC3H12A H1-2 STK17B ALDH1L1 SHOC2 USP7 GPX1 SEC23A ZNF575 USP8 UQCRFS1 HDLBP KDM5B MYL12B NFKBIA JADE1 SMC2 CCL20 PATL1 ECPAS SRM IL6 PCDH7 ZNF611 GPR180 FAS HAND2 AP5B1 CCZ1 DHX29 RAE1 MGA PRPF8 PSMB4 PIK3CA BCL3 ALAS1 ATP6V1E1 CCL8 RGS3 GTSF1 MEF2A TMX4 RABGAP1 NISCH DOT1L AFG3L2 IL32 AAAS SEL1L EGFLAM FADS3 MBP HLA-F NAMPT UBTF GPC3 SMAP2 FBXL18 NRIP1 COX17 FKBP5 HUWE1 PDK4 SND1 VARS1 CSNK1A1 CPNE8 BBLN ID2 ATE1 ARID2 UFM1 EMC1 PTPRU SYNRG APOC1 ZNF292 SMARCA4 POLE CYB5R2 GID4 CHSY1 CEBPB MYLK INSYN2A RPLP1 CBX2 LGMN MARCHF3 TMEM160 CST3 LARS2 UNC45A FOXL1 USP25 SETX NDUFA3 CSF1 OAZ2 BACE1 F3 PGPEP1 MRPL2 FXR1 TANC2 NGF CSTB NFKB2 GNE ATP8B1 TNFRSF12A BCL2A1 MN1 PLEKHG4 NFKB1 ALKBH5 NCAPD2 ZNF420 GABPB1 SETDB2 RABEP1 MLEC ARF5 ADD3 ANXA7 NOMO1 ERCC6 COL4A2 CDK5R1 PLA1A ITIH5 ITGA6 GALNT10 DEFB1 LONP2 MAGOH SCARB2 PPFIBP2 FOSL1 TAF10 UBE2L3 CARMIL1 SRSF5 RBBP5 GADD45A SLC34A2 PIGS MPLKIP EFHD2 TRIM24 LPXN DDX5 UBE4B TGIF1 BIRC2 CEBPD MRPL55
Column: 13073_2022_1036_MOESM10_ESM.xlsx-Fat_TNFa-Gene

Genes (866): SH3RF1 MGMT ZCCHC14 ARRDC4 FYCO1 TRA2B GJC1 HECTD1 DDB1 HDAC4 PLAU RAB5B TRIM8 RALY TOP2A MME TFAP2A TEX2 TMEM169 NEDD9 CAMSAP1 ZNF609 VPS37B TAF1 RPS9 AFDN UBR5 SRGN ZNF398 MRPS6 CALM2 STK17A S1PR1 ANO6 S100A4 GDI1 EGR1 ETV1 RCC2 STK35 MYO18A POLR1E ATF7IP TBC1D16 HMGB2 JAK1 FOXL1 DLG1 ASH1L NIP7 SNRNP200 CCNF ZZEF1 ASB1 CCDC12 IDH3A ARL4D PLEKHF1 FTO RPL13A COPE CYP1B1 TWIST1 ZCCHC24 GSTP1 NDUFB10 DEPP1 BACE1 DUSP1 EIF1 ATP9A ABHD4 CCDC71L CHD8 JTB UBE3C PLAGL1 MAP7D1 SRSF7 UBR4 OAZ1 IFI6 TTBK2 BCL10 ARID1A TRAPPC10 RBM12 CLMP SERINC5 DSEL TSEN34 NOTCH1 KANK2 KMT2A CASC3 GIGYF2 FIS1 SLC20A1 POMP NET1 ZNF770 CD59 VPS28 VPS13A PHF12 ZNF629 AKR1C3 SSR4 KAT6B NEU1 PRDX4 SMIM12 FOXN3 STK38L AXIN2 ZSWIM4 DCTN6 PRPF8 ZNF621 CCDC85B SYNE2 NFATC2 UBE2S RAB34 DDRGK1 CCNL1 BPGM KLHL11 IQSEC1 FOS NFATC3 PPP2CA ZFAND5 RIPK2 RCAN1 PHC3 SRSF2 CITED2 HSPA1A KCTD7 DAAM2 RELCH SMOX C14orf119 IGFBP6 RNF38 UROD PIK3R1 BLTP3A SFT2D1 GNS RRAS2 F2RL1 CUEDC2 MRPL14 CYBA LMAN2 RHOC NDST1 SMARCC2 CBX5 RPLP1 GTF2E1 LRP1 SEMA3G VASP SSH1 ERF WASHC2C STAT3 WHRN THOC6 FKBP2 STX1A PHLDB2 SMCR8 PDLIM4 FZD2 SPRY1 TBC1D10A IREB2 FHL2 NR1D1 GLRX FKBP8 ZNF292 SCMH1 OSBP DIP2B HES1 MAPK1IP1L VPS8 RNF157 CINP RCL1 TWIST2 HEATR6 NFAT5 ATXN2L SLF2 YPEL5 C21orf91 PLEKHM3 HBP1 MTMR4 SGK1 ARHGAP17 SNX19 POP5 VPS39 CMBL CNOT1 ARHGAP35 HRAS TIMM13 PCMTD1 CUTA PSMB5 SPIN1 AP2S1 ENC1 ZFYVE9 BAX TNFRSF1A CDON BAZ1B UTP3 FOSL1 ETV5 DYNLL1 TANK NCK1 CLDN1 TRARG1 MEF2A COA3 ZNF436 GADD45G TRIB1 GABPB1 FBXL20 PNP IER2 TIMP3 PGM5 ARID4A ZFP36L2 TSSC4 RRP1 EBF3 DLC1 PDE4D JUNB SMTN ANKRD1 ADAMTS12 RPS19 GFOD1 DNPH1 ARFGEF2 ANKRD11 VIM ZNRF3 CILK1 RTL8C FILIP1L ZXDC BACH1 SMC1A RTL6 CHD7 CNTNAP3B MRPL11 ACTG1 MYD88 ERRFI1 DUSP10 GTF2I CYCS MBD3 ZNHIT1 ARPC4 MCL1 ZBED6 CLEC11A LRIG2 STOX2 EVA1A TBX3 ATRX DYNLRB1 BAHD1 DUSP2 COL4A1 SQOR RPS6 BRPF3 EGR2 NSD1 TRIM44 ARF5 RND3 GADD45A MAP1LC3A HERC1 LPIN3 SSR3 CALCOCO1 BYSL RNF152 ADAMTS15 CHIC2 NFKB2 KLF16 RXRA SHANK3 MAP3K3 FGF7 NUDT4 SH3PXD2A GTF2B MAT2B PRDX5 SLC35A2 COL5A1 RGS2 STARD13 REV1 SYNC TNS1 ATRN MECP2 TRMT61A SPTBN1 FADS1 ANKRD40 TBC1D14 AMER1 KLF6 VMP1 EMP3 IRF1 SOX4 RPL8 FOSB USP13 FAM3C TNKS FGF5 ARRB1 KANSL1 GEM SERPINE1 PRDX6 DYNC1H1 WNK1 EGFR RRP1B ACTB EAF1 PRRC2A EIF1B MRPL41 LRRC8A VIRMA KLF15 TBX2 KLF10 AHRR PRUNE2 RNF181 SF3B5 FERMT1 TMEM160 MTX3 TMSB4X MYL12B ELL2 CCDC90B DRAP1 FOXRED2 SECTM1 NABP1 HIC1 DVL3 EHMT2 EZH1 KIDINS220 ADCY9 FAM222B ARID5B LMNA ELOB CERS2 PTPN3 HCAR1 KLHDC3 TPT1 CPD NOP58 DTD1 RREB1 PTMS PPP1R12B XBP1 TXNL4A SMARCAD1 AMOTL2 TIMP1 MIDN THBS1 NR2C2 RANBP1 ZNF275 RPRD2 HSPB1 WDCP EP300 ARHGEF17 ARID1B PDLIM7 ARF4 ADCY6 MYADM RBL2 CBX8 ASXL2 JADE1 SOCS7 BICRAL TBC1D5 CYSTM1 ZNF460 ARHGEF11 SH3D19 SLC2A3 SLC12A6 HEATR5B TGFBRAP1 DYNC1LI2 SAT1 SERTAD1 MAX RPRD1B RSBN1 SOCS6 FLRT3 CBARP TRMT10C FZD8 ZBTB4 PLAUR SOWAHC IRF2BPL MAN2A2 SLC25A25 FGD4 PI4KA RPL13 ARL4C CD63 URB1 CDKN1B RAB11A PTPN11 RGS12 VHL NCOA7 CEP350 RAP2B MTPN PFN1 GUK1 AKNA POLR2A BCOR CYTH2 HK2 STRN AKR1C2 IFT172 PPARA PPARGC1B CASP8AP2 LNX2 CCSER2 ANKRD17 SLX9 PPP4C COX4I1 MGLL SETD1B CUX1 CLCN3 CBX4 MAP2K3 UAP1 LGALS1 TANGO2 AKAP13 HOXA5 ANXA5 UBE4A PPP1R10 TMBIM4 UBR3 TRIB2 CTTNBP2NL PCDHGA4 FZD7 SNRNP35 DKK1 IGF2R FAM110B NNMT WASF3 TANC2 DCAF13 CCL2 SPRED1 GID4 SAP30BP FAAP20 INTS7 HP1BP3 SASH1 TSHZ1 S100A16 TASOR SRA1 RGS4 UPP1 CYP1A1 MED26 FAT1 DSTYK STK40 PPA1 ZBTB7A CREBBP ZFP36L1 TSHZ3 WTAP AKIRIN2 NFKBIE TUBA1A SNTB2 ZNF562 MRNIP UCHL1 ETS2 SMG1 LARP1 SPEN LRRC32 BBX HSPA5 CCNDBP1 EPB41 BTG1 NAB2 MAFF PBX1 DDIT4L MRPL51 UQCRH CFL1 PSME1 KRT7 ZDHHC20 UBXN7 GSE1 KBTBD2 EXOC7 EIF3I ZC3H6 AKR1B1 TNPO3 TNNI3 ZFYVE26 PCYOX1 SYNPO2 THRB IRF2 ICAM1 BLOC1S2 CD99 SOX9 POLR1A NOMO2 OCRL CAPRIN1 MN1 MRTFB WIZ KLF11 RASSF2 LAMA5 ITPA EPAS1 SLC4A2 JMJD6 SPRY4 PLBD2 PFKFB2 GPX1 NDUFAF8 RHOU PRR12 PSMG3 PSMB4 ZFP36 ABHD2 GABRE G3BP2 SERP1 TMEM161A CCN2 SUGP2 PRRC2B POU2F2 RFC1 CDC37 DUSP23 MYL6 ID2 LAMA2 FSCN1 COL4A2 NQO2 PNRC1 PRKDC EIF2AK4 NIN BCL6 DLG5 AKR1C1 ACACA IRF2BP2 WDR81 DPP8 CDC42BPB CHD6 SRSF3 ACAA2 DCUN1D3 GSTO1 SKIL CHMP2A HAS2 NRBF2 IER3 CCL7 FASN DUSP7 THRA MED13L SMURF2 RNF168 HS6ST1 MAB21L1 PTGIR PHLDA1 PRXL2B ANKRD33B TAF4 TRAF6 HNRNPDL FOXF1 NRCAM PDGFC RAPGEF2 TULP4 PAFAH1B2 PRDX1 RIN2 EFHD2 NACC2 NRP2 TPR DAPK3 NAP1L5 NDUFS8 MTCL2 EXOSC10 MRPL28 SH2B1 NSMCE1 BDNF LRIG3 MAFK LYPLA2 AHR DCAF10 IQCE ANK2 ACTA1 PIKFYVE RPS20 CKAP5 USP53 H1-2 IL6 ZNF503 BMF FAM53C ADNP PSMB6 CPLANE1 HSPA1B NDUFB9 SERPINB8 PALMD FOXP1 MRPL54 ARL10 BEX3 HLX MBLAC2 KLHL24 HSPG2 SELENOS PRDM1 MDH2 NPTX1 NOP16 NDUFB11 ZBTB40 COA7 APRT CREBRF JAG1 USP34 ADAR ZBTB21 TUBB6 LMTK2 HMGA2 PSMB1 SOCS5 VPS72 AKAP1 TCF12 ZSWIM8 MRPS23 SCD KIRREL1 RNF150 FAXDC2 ZNF618 NFIX CBL H3-3B MYCBP2 CBFA2T2 PTX3 EEIG1 PTPRF RPS3 ZBTB16 ITPR1 POLR2B RPL5 SETD2 NBAS PATL1 DAG1 EPHA2 POP4 SUB1 LRP5 ID4 KDM4A PIK3C2B DIS3L UBE4B DDX6 NIBAN2 CHD2 ZNF318 NUMA1 MAFB TAF13 NF1 CSRP1 POM121 SMARCA2 SUPT20H PLEKHA7 CLIC1 HSPB7 REV3L SKP1 BCL9L RESF1 PPFIBP2 FAM168B RABAC1 NOP9 MLLT1 CTSD FOXC2 DUSP6 VPS11 STK17B NOCT EBP LNPEP CXCL1 ZNF697 TNFAIP3 AKAP9 ZC3H12A XPO4 BOD1L1 USP22 PHKA2 RALGAPA2 USP49 RAB30 DCAF5 MED18 SSR2 MYC TSPYL1 EHD1 KLF13 DCP1A VAMP5 UTRN RPS4Y1 EP400 SHPRH ZNF217 PTGER4 RPL36AL MEGF8 ELOC PDP1 NCSTN DUSP4 XPO7 PHC2 TSC2 SPG11 ZNF281 NCOA1 GADD45GIP1 CDKN2B TNRC6C DNAJB4 XRN1 ITPR2 SDC4 CD274 MCM3AP DUSP5 BLTP1 CASK IP6K2 NAXE PDPR HBEGF MAPK6 EIF3K SPRY2
Column: 13073_2022_1036_MOESM10_ESM.xlsx-Fat_U012-Gene

Genes (608): FKBP8 KIRREL1 MACF1 RGS2 PIKFYVE KIDINS220 PRRC2A ARHGEF17 ARHGEF7 SLC12A6 CLCN3 HBP1 ZNF609 CHD8 SNRNP200 SOCS7 RPL13A SCAF11 ZNF318 RAB5B AP3M1 UBE3C MCU PRDX5 PRRC2C MYH7 ACAA2 SHPRH CCDC85B ATP6V1D USF2 RAB11B CPLANE1 DRAP1 NQO2 RPS9 FBXL20 PSMB6 EIF4H KLF13 GPX4 CHMP2A TLE5 PDLIM4 ANAPC11 POLR2B RPLP1 ADNP ZNF770 PRPF31 PARP4 NFAT5 ZKSCAN1 TMEM161A AFF4 COL12A1 CHD6 EIF3I ARHGAP17 GIGYF2 CUEDC2 KAT6A TMEM160 CLTB SNX19 ANKRD11 ITSN1 EXOC6B HLA-C VPS28 HSPG2 HRAS VEGFB POLR1A RRP1 ZNF444 SPTBN1 COL14A1 SEC31A RCC2 TUG1 PARD3B USP22 SPG11 EGFR HES6 SSR4 CD2BP2 BICRAL NOMO2 PPARA NONO DDX6 FAM53C CDC42BPB SYNC KMT2D SRRM1 TRMT112 TNPO3 MDH2 S100A4 MRPS2 CILK1 TBC1D14 NOP9 RPL5 DNAJC11 NDUFB10 DYNLL1 HMCES STK35 APRT NFATC3 SHC1 XPO4 JMJD1C SMG1 EIF4EBP1 DIP2B RAPGEF2 KPNA6 FAM168B SUGP2 BAZ1B GPATCH8 ATXN2L TNRC6C SCD PATL1 BTG1 AKIRIN2 DLG5 PRUNE2 ZKSCAN8 CTSD KMT2A FCHSD2 GNS TCF12 NOP16 NUDCD2 TMEM147 SEL1L ARHGEF11 ZFTRAF1 HERC1 VPS13A MAP1LC3A NCOR1 H1-10 IPO7 NUP98 NCOA2 TPR B3GAT3 FASTK LYPLA2 FADS1 CMTR1 ZNF629 VCL ZBTB40 ARF5 FAM234A USP49 XRN1 UBR4 EXOC7 TIMM13 SNRPB USP9Y UBE2S TMBIM4 PTPN11 NSD1 NFE2L1 RALGAPA1 THRB MYD88 TWIST1 HP1BP3 SSH1 PSMB5 BRPF3 TRIM44 SETD5 CD63 PCYOX1 RNF181 DIDO1 NSDHL LMAN2 KIF3C WDCP SMC1A CD81 MGLL EXOSC10 WASF2 PRADC1 AHCYL1 VHL ZDHHC20 NCKAP1 CAPRIN1 AKAP9 CHD2 SPTB RELN GBF1 MBD3 DCP1A MEF2A MFAP3 CLMP MRPL11 CASC3 LNPEP PSMA7 CDKN2A CKB CACYBP NDUFS8 YKT6 C1orf122 DPP8 TNKS2 CPD TTBK2 CBL SASH1 TBC1D5 GTF3C6 CCDC124 SMCR8 ANKRD17 DEPP1 DCAF5 GTF2I MRPS6 ANO6 ZNF275 SF3B5 PTCH1 ISOC2 LMTK2 FYB1 RALGAPB GSK3B STRN TATDN2 ARID1A SETDB1 HEATR5B SEPTIN11 CCSER2 SIN3A ATRX ANXA5 UBR5 MRPL54 CFL1 SKP1 TNFRSF10B MRTFB POM121 CYSTM1 ARID4A CAMSAP2 KRT79 MSN RRP1B EPN1 DYNC1LI2 CALCOCO1 UTRN BACE1 OAZ1 DAG1 MRPS34 SYS1 WDR82 SMARCC1 ARRB1 COX4I1 CREBBP TMEM131 SDF2 REV3L ARPC1B CELF2 NCSTN RNF41 TACC1 MED11 ALDOA UBXN7 TGOLN2 COMT MED18 RPS3 RBL2 BOD1L1 FAT1 PTPN3 TRAPPC10 OGT ABHD2 CNOT1 EPAS1 FIS1 CHD9 RRP9 PEF1 ZFYVE9 EP300 SESN3 TWF2 FDXR AP2S1 KIF1C SETD7 KDM3A MVD GOLGB1 CDC37 GADD45GIP1 ANTXR1 CDC27 TNKS PXDN BPTF CORO1B COL4A1 DAPK3 NME3 OGFR CREBRF GUK1 ANKFY1 LPIN3 RNF7 ERC1 RNMT TAF1 FRS2 COL17A1 SIK2 ANKRD44 CITED4 ZNF276 POLR1E SERINC5 SH3D19 MYCBP2 MICOS13 RPRD2 ADI1 SERP1 HSPB1 REV1 SRRM2 FKBP2 ARCN1 PTMS BLTP3A MYSM1 HDAC4 SLMAP CAMKK2 NSMCE1 CD99 DYNC1H1 NF1 SH3PXD2A UROD PLAGL1 MCM3AP AURKAIP1 SEL1L3 VPS13B ADCY3 SDF4 DUSP23 SYNE2 BBX ABL1 CCNK SETD2 ASAP1 ELP5 MRPS16 RABAC1 VIM EBP MTPN DSTYK SMARCC2 BLVRA DMXL1 TFEB ATG16L1 NID1 AKR1B1 LUZP1 RPL8 KLF16 TXN2 PIP4K2B ASH1L PRPF8 SSNA1 FAAP20 TGFBRAP1 PLBD2 RNF38 TXNL4A KMT2C TEX2 MYL6 VIRMA AKAP13 QDPR PLEKHM3 UBXN1 CUTA NR2C2 LGALS1 MRPL41 RABL6 PPP4C CERS2 SMC4 TPGS1 AKR1C3 ATAD3A PRRC2B GPX1 RRAS CISD3 PEDS1 PFN1 NRP2 ZBED6 AFDN TBC1D2B MAP7D1 MALSU1 THOC2 SMARCAD1 MRPS23 FOXN3 ZC3H14 CHLSN PHLDB1 WASHC2C ZNF460 KLHDC3 ATRN MRPL17 URB1 BTBD7 EP400 ZBTB4 EIF2AK4 VGLL4 BLTP1 ADAR DNPH1 F11R ASXL2 SIRT7 HLA-A OCRL ATP9A COPA BEX3 COL4A6 MRPL14 HINT2 ZNHIT1 ITPA NOP53 ZCCHC24 AMER1 ADAMTS12 TSPO AIDA SMARCA2 ZNF579 TMEM208 TSSC4 PGRMC1 LSM4 ZSWIM8 ZBTB5 MED13L TSPYL1 GTPBP6 IRF2BP1 ARHGAP21 RNF168 HSPA1A MCRIP2 RNF187 DOCK1 KAT6B MECP2 WDR19 MED1 OSBP PLXNB3 ATF7IP TRMT61A ANKRD33B TRIM8 HAX1 NDUFB7 LRRK2 PTPRM CNOT4 SIL1 ITGB1 EMILIN1 ELOB ECI1 TASOR2 DDI2 BTAF1 MLLT1 EPB41 AKR1C2 RPS4Y1 KCTD7 CCDC12 CTDSP2 VPS4A TANC1 TALDO1 XRN2 MAN2A2 HIRA SPEN G3BP2 MAP3K1 USP13 CDC34 TRAF2 FYCO1 NELFB RPL13 ATP2A2 APBB2 UBE4A RPS20 NDUFB9 TRIO IGF2R EPB41L5 CYBA IREB2 NDUFAF8 SP1 PDHB LIMCH1 MYO18A SPR KANK2 TNS1 FAHD1 NIN HECTD1 MRFAP1 TRAF6 ABHD17A NEU1 POLK H1-4 LAMA2 COA3 SON FTO NCOA1 FAM222B DCXR NDUFB11 HSD17B10 PSMB4 BCAP31 DDRGK1 INTS7 ADCY6 PRDX4 PTGR1 JAK1 EIF3K VPS8 UBR3 WNK1 NUDT4 PTBP1 SUPT20H PPP1R12B USP34 MTCL2 MZT2A DDX42
Column: 13073_2022_1036_MOESM10_ESM.xlsx-Fat_WORT-Gene

Genes (334): DLG1 INPP1 VASP RBM25 ZFAND5 TRIM15 KDM4B HSD17B10 DIXDC1 MVK TGFBR3 GPAM CEP170 FGFR4 EDEM1 EEIG1 GGT7 KRT8 SNRPA BORCS6 CHD9 NF1 ATAD2 PPP1R13L PRMT2IP LMO7 PEG3 SINHCAF TOP1 TLE3 PLD3 PEG10 CAVIN2 DHX15 PHIP DAPK1 NIPBL ACOX1 IRF2BP1 SGK1 MNT TNS2 WWTR1 ATAD1 RABL6 MVD PUM2 TBX2 UAP1 KRT19 MBNL2 DAG1 UNC93B1 SLC23A2 GDF15 KMT2A GALNS ELF3 JUN MMD PJA2 E4F1 CAND1 EDN1 TXNIP PKP3 NFKB1 ZNF703 IER3 BMF AHCTF1 PPP1R9B SPHK1 MARCHF6 DDX17 ATP5F1D CSNK1G2 DLC1 ESPNL GPC1 CTNND1 KLF5 PPP1R14B MAFG CARM1 GAPVD1 HES1 PPARGC1A PRKAA2 MET H2AX NUP153 SSBP4 AP4E1 NFAT5 DENND4C GATA6 ZC3H4 HK2 SPRY2 NR2F6 DUSP1 DAB2 USP11 KLHL25 CREB1 KCTD17 TTLL12 EPHA2 HSPA8 SCYL2 IGFBP6 TRIB1 FOXO1 SNRNP70 FBXO2 MXD3 ANGPTL8 PLEKHA4 TPP2 ERMP1 P4HA1 LPAR6 FDXR SUMF2 ENC1 PGP ZNF775 SDC1 ATF2 USP34 ADRA2C SRSF2 CDR2 NIBAN2 FOXA2 B3GAT3 STC2 JOSD2 ZNF688 ARID5B PTGES2 NKTR DNAJB9 PCM1 TEX10 PITX1 BDP1 NFKBIA CTSA RASD1 NLRX1 MSH2 ALDH16A1 TSPAN17 SAT1 TNFAIP3 DDX21 ASXL2 FSCN1 SEC23IP UBR5 NOL11 TSC22D4 RNF44 MLLT10 IGSF8 ITPR2 SMG1 RNF144B MCL1 PKN3 WBP2 H2AC6 USP25 RLIG1 FKBP8 VPS9D1 FAAP20 WDR43 NCOA3 MDM2 TASOR2 TRIM65 MRTFB ARID5A ARRDC3 RANBP2 ARSI SIRT7 CCP110 APAF1 UBOX5 DNPH1 CORO1C TRABD GSN B3GNT2 FCGRT FOSL2 NOP58 FLOT2 TUBB6 TNFRSF19 ATP13A3 TNKS2 USP54 GPAA1 EMILIN1 PPP1R15A CCDC85B EVPL EGR1 RBM10 DHRS2 SEC11C MRPL50 CRIP2 MAPK6 MBNL1 NCOA2 EMSY SF3B1 DCXR GFPT1 RIF1 FAM110B DDX3X CNOT1 TARBP2 VPS51 SDF4 NET1 PLEKHF1 EIF4B ITGA2 MIDEAS BRF1 NUDT18 HPS6 PIP4P1 BAZ1B NEU1 PICALM TMEM203 FBXL12 MGA HECTD1 HOMEZ RSRC2 ADRM1 SAMD1 MED25 MTMR12 KAT6A ZNF503 MAP3K1 STAG2 SLC16A1 PRKAB2 EPHA1 BACH1 SLC38A2 BHLHE40 SERTAD2 ERRFI1 NECTIN3 NHERF2 TUBB4B AMOTL2 MON2 TGFBR2 TEAD1 JMJD6 H1-10 NEDD9 RAB30 LARP4 LZTS2 KIF5B SPRY1 TAF10 INSIG2 THBS1 JMJD1C MICALL2 REPIN1 SLC25A11 NCOA4 PLD1 DHCR7 PHLPP2 NACC1 PLIN2 SOCS6 PODXL2 PDLIM5 HELZ PRP4K TMUB1 ERF USF2 WWC2 A1CF PAWR ARCN1 NDEL1 NUFIP2 MDK TRIM47 STK11 OGT ZBTB38 BIRC2 SERPINE1 CIP2A ECT2 EEA1 SLC39A14 PIM1 REEP6 H1-0 AXIN2 IPO7 CDKN2B ALB NUBP2 TNFRSF12A XRN1 ZNF787 PUM1 DYNC2I2 ATF3 SEMA7A
Column: 13073_2022_1036_MOESM10_ESM.xlsx-Liver_ATOR-Gene

Genes (46): TRIM24 GIGYF1 NFATC2 ZBTB7B AMPD2 LMTK1 PLCG1 SLC16A3 CARD10 LZTS2 TFEB HPCA PTPRH DUSP1 HIPK2 DNMT3A KCTD7 MON2 BMP4 PER1 NFE2L2 ATAD3A MMP2 GSE1 NECTIN2 UHRF1 BAHD1 CBX2 PCGF2 AMOTL2 TRIP10 NACC2 ZNF512B FOXA3 FOXK2 ST3GAL2 SLC22A23 AJUBA SRC RTKN TYRO3 TNFAIP3 THBS1 PPP1R18 EPHA2 MAFK
Column: 13073_2022_1036_MOESM10_ESM.xlsx-Liver_DECA-Gene

Genes (25): ST3GAL2 ZBTB7B SLC22A23 NFE2L2 LZTS2 THBS1 RTKN TRIP10 SRC PTPRH CBX2 PCGF2 PER1 BMP4 GIGYF1 FOXA3 FOXK2 MMP2 MON2 ZNF512B SLC16A3 LMTK1 CARD10 UHRF1 HPCA
Column: 13073_2022_1036_MOESM10_ESM.xlsx-Liver_DECA-Interactor_Names

Genes (840): PANX1 SLC4A2 JADE3 TTBK1 UBXN7 ST3GAL2 MISP RRP1 ENC1 FOXP4 FGFR1 UBR5 GPT2 ESPN PTMS RAB42 NACC1 CERS4 TNFAIP3 DSP PKN3 CHPT1 NHERF1 SORL1 ALDH3A2 TFPI ERRFI1 CLMN FGFR4 DOCK1 MGAT1 CXADR TMEM245 TOB1 SH3BP4 FAT1 TEAD1 ZNF512B FAM107B DTX3L NFKBIA ARHGEF16 COL4A5 CAPN15 TRIB1 TBL1X TGFBR3 ACOT2 FAXDC2 SORBS1 MED25 TPR FOXA3 XIAP FOSB RHBG FOXP1 GLIS2 ZNF608 FBXL19 GTPBP3 GRHPR SOCS2 PCYT1B RIN1 ABL1 CNOT12 EDA MAPK13 SPP1 SSBP3 DHX34 SAMHD1 KIF1C CYP3A5 C2CD2L VCAN IGFBP1 AFDN GNMT NFE2L1 IL17RB NTAN1 TMPRSS2 GGCX ZNF277 REEP6 ZKSCAN1 ATXN2L CCDC137 ZNF217 SLC16A6 HERC1 FCHSD2 GLRX EPAS1 ZBTB46 HAUS5 THAP11 CDC42EP1 DAP WDR90 NME4 MAP4K4 VPS13D EPB41L4B SNX30 ZNF516 FAAP20 MYCL RNF44 AGFG2 ZNF768 REPIN1 POLR1E GNAI1 SMG1 TRIM24 MDM2 CPVL SMTNL2 SNRNP70 TROAP CCDC85C GPRIN1 NBAS TPRN DCAF6 FOXQ1 LZTS2 NRIP1 PHKB INSIG2 CARD10 MKNK2 DST FAIM A2M PIK3CD ADISSP RBM24 NR1D1 SYNPO LSS IL1RAP HEATR5B TSC22D2 MVD ZNF503 SALL1 PATJ ITPR2 PARD3 DIP2B GNA11 GLYCTK ERF TRIP10 CXXC5 TUBG1 ANGPTL4 AMD1 ACSL6 EPN3 E2F8 EPS8L2 ANKRA2 HECTD1 FLVCR2 VWA1 RAPGEF5 ACSL4 CEP350 CREB3L2 TPM1 HES4 TNFSF10 TGIF2 ZBTB7A FHOD1 MARF1 RELT PHACTR2 BRICD5 NEDD4L PTBP1 TBX2 CLTC WDR35 MLLT6 COL1A2 ARFGEF2 FN1 ZWINT ANGPTL8 SNX21 TAOK2 OGFR FBXL14 ATAD3A KMT5C DOK4 DUSP7 PFKFB3 INAVA ZFAND5 FGFRL1 MBD3 KIFC1 MACF1 LIME1 MYC ZBTB7B TPM4 TLE1 SUMF2 COPE AHR PTPRA RCN3 PLEKHO2 FMNL2 UGGT1 LYZ ARL4A KIF18B RSAD1 TLNRD1 TGIF1 ATF6 AJUBA JUNB TAT RXRA S100P AHNAK PODXL2 CYP3A7 IL11 NTAQ1 VPS9D1 PARP9 SEL1L TMEM161A BMF ARID5B KMT2C RELN PLEKHH3 SLC6A8 RALGAPA2 SQSTM1 SMAP2 SOX4 SLC25A30 ITGA2 CDT1 MMP2 BOD1L1 SERTAD1 EIF4G3 PHYHIPL SORD PCK1 FOXJ1 PER1 PLCXD1 INPP5E LRFN4 SORT1 IL6R BAMBI RRAD FOS LGALS1 ANAPC1 SPHK1 ZBTB38 PDPR CEBPD HES6 AOPEP SH3TC1 PACSIN2 ZCCHC14 ARHGAP17 ANKRD13D DAB2IP PRR5 CCDC68 LMTK1 INHBE USP27X TBC1D24 LDB1 KIF1B ZNF189 AHCTF1 PIP4P1 BCL3 LURAP1L GUCD1 HUWE1 H1-2 STOM TAMALIN ADGRG6 RNF213 BHLHE40 HGD LRRC8A GTF2E1 AXIN2 BATF BAHD1 RHOBTB3 CMIP POFUT1 NF1 FKBP1A HIF3A FOXO3 NTN1 FSCN1 RELB PLEKHG6 CYP8B1 TRABD CKS2 PLEKHA4 EHBP1 PRPF38B LRIG1 TBKBP1 RHOB USP13 RPUSD1 PEG10 ERV3-1 ELL2 KIF3B LIMA1 GRB7 ARID5A VGLL4 SNRK NFKB2 FOXN2 PIM1 FLYWCH1 APOL2 TP53INP1 DNAJB1 CHTF18 NFE2L2 NR2F6 IQGAP1 CLDN19 EPHB4 DNAJC13 PARP14 ARID3A PRKAB1 DIPK2A TOP1 PRCC FST ZNF775 GFOD1 ETS2 PER2 NCOA3 NFKBIZ IFNGR1 OTULINL ACTA1 XPO5 ATOH8 STX7 RORA DPY19L1 CDC20 LIPG PPARGC1A COBLL1 IVNS1ABP RRS1 TCF3 CENPT HNRNPLL EHMT2 BLTP1 PATZ1 APOB BCL2L1 CBX2 COG3 PLEKHG2 CYTH2 INPPL1 IRF2BP2 FBN1 CCND1 SPOUT1 SPSB1 SAMD1 PKP4 MGAT5 FAM32A ATP9A CPD AKAP13 RNF122 GNPTAB AFF4 APOC1 PCSK9 ALDH16A1 PLEKHG3 CTSL CAMSAP3 FBXO44 FADS1 PFKL AKIRIN1 DIDO1 GRK3 MERTK TIPE1 DOCK7 AKAP9 ZNF704 ATRN CILK1 SIRT7 MRPS23 BCAR1 BRAT1 ARHGEF40 TTC3 HOMER2 NOTCH2 NLGN2 MT1F GLG1 MST1 MROH6 SNAPC2 HIC2 SRSF7 MDN1 UTP15 NAB2 F5 SLC38A2 MVK STC2 DNMT3B PTPRK LYAR PPP1R37 TOR1AIP2 RECQL4 TOR4A JAK1 PLK2 LPP TMSB4X RHOBTB1 RITA1 ATAD3B FAM169A FOXA2 CDC25A MAOA H2AX ABHD2 SYNE2 MCM7 TRIM47 SESN1 UBN1 DOHH GAMT MBNL1 ARMC8 DOCK4 GATA2 WIPI1 MTR ACAA2 DVL1 ALB PARVA SLC2A2 DDX51 B4GALT1 KMT2A NSUN5 RABGAP1 GSE1 HMOX2 EEIG1 ELOA SRC FBXO31 ENO3 MYH10 TUT7 TRMU PDIA6 HMGCS1 VEGFA ITIH2 TRAF4 PSD3 EGR1 EGFR ARCN1 SERPINE2 DDIT4 PCNX1 MMACHC DYNC1H1 JAG1 THAP7 ST6GAL1 FADS2 BCL2L12 AKAP1 MAFG ZMYND8 LMO7 AVPI1 VPS13C APP TRIP12 UNKL PARD6B POLR3D FRAS1 LRRFIP2 ABCB1 ZNF598 GNB2 SACK1D LCOR PPP2R1B IL4R FOXO1 DCDC2 ASPSCR1 CRY2 TRIM8 PTCH1 DOT1L TSSC4 NR1H4 SMOX FNDC3B MFHAS1 IP6K3 P3H3 DYNLL2 INTS15 MBNL3 SBNO2 RBM38 PGP FLRT3 MYO15B RIPOR1 PEG3 ADRM1 ITPR1 GATA6 LAMB1 SOX9 LAD1 FBXO6 TBX3 CEP170B JUN ECPAS TRIM28 MYCBP2 IGF1R SLC39A5 PKP2 RGS3 MYO10 MON2 ZCCHC2 ABCA1 TPST2 VCL NEURL4 IRF2BP1 TUT1 ENO2 ENPP1 NBR1 RABL6 FGG SNAPC4 HES1 CCDC85B USP34 FGFR3 PHF8 USP9X PRKDC TEDC1 GPAM IGF2R PLXNA2 GFI1 TSC22D3 TXNIP KLF16 ACTB KDM6B SH2B1 FOXN3 FOSL2 SYNJ2 CISH DUSP1 EIF2AK4 GALK1 AMPD2 TRIM11 MPV17L B3GAT3 SMOC1 EPOP U2AF2 CDK19 PDLIM5 RND1 KIAA1671 PLD1 DOK6 LRRC45 PDPK1 ALKBH4 PHF23 CX3CL1 TNFRSF1A PDLIM2 TNK2 PHLDA1 MLH3 PAWR CHST3 TKFC HIPK2 TLE3 LIF PISD CCDC106 HMOX1 PDGFA SCNN1D MYADM EHD1 ADRA2C CNST TBC1D8 SPTBN1 DHRS2 MAP3K11 KLF6 COG2 CSNK1G2 LIFR MARCHF8 C19orf25 SLC12A7 CBX4 MAP1B CARD9 FAM53C OSMR UBR4 NR2F1 SSBP4 TBC1D14 PALMD LANCL1 KIAA1958 POLR3E SPRY1 TMUB1 ASAP1 FOXA1 IER3 ACIN1 PCM1 TM7SF3 KCTD2 EPN1 SLC16A1 RCL1 PPP6R1 GIGYF1 TTR ST3GAL4 TUBB4B SLC7A5 TIMM44 SPATS2L MRTFB AKAP12 TFEB ART4 SLC30A1 CAVIN2 SRRT PHRF1 KCNJ10 FMO5 ZNF24 NFATC2 GJC2 SIK2 TYRO3 KPNA3 NINJ1 SGK1 UGDH ZNF787 CCNF NOP2 PPP1R9B TJP3 MAP2K3 CSNK1D TCOF1 GRK2 ABCC6 CIC UTRN ZFHX3 SPTAN1 STARD13 PIK3R1 SNRNP35 LAMC1 SNRPA GREB1 TIMP1 NR4A1 LMTK3 PRMT2IP FKBP5 SOWAHC ZNF703 TGFBI ACVR1B IPO13 NUAK1 SLC39A10 UBE2S PRKAA2 PRKAR1A HNRNPL DLX2 HHEX NR2F2 HERPUD1 PPP1R3C DHCR7 SPINDOC LIMK2 ERN1 PITX1 TRIM15 FGL1 IRAK2 COL2A1 MSX1 FOXC1 SLC2A4RG E4F1 ATAD2 PHETA1 MYO1B PVR STK11 MICALL2 CEACAM1 ITGAV NFIB MTUS1 ST3GAL6 SLC1A2 SEMA7A SEMA6A CDKN2C ACSL1 ARHGEF28 ATR ESRRA ARHGDIA ZNF48 CTNND1 FOSL1 CEMIP2 TGFBR2 NFKBIE FRY CDS2 TEAD4 ARHGEF2 ANO6 SLC1A5 SLC37A4 EDC4 MLXIPL AHDC1 UHRF1 MGA CTDSPL LRFN1 FOXO6 APLP2 SOS1 NEDD9 PHF1 P4HA1 BMP4 EFNA1 FLVCR1 IRF2BPL BIRC6 PDCD4 TACC1 MSL1 HDAC5
Column: 13073_2022_1036_MOESM10_ESM.xlsx-Liver_DEXA-Gene

Paper: PMC8925074 (part 4 of 11)
